Paper: PMC7075854
Gene lists read by software from the paper's tables and supplementary files (Rummagene). Names were converted to human gene symbols, whatever the organism studied; row order is not kept.

Column: Table_3.DOCX-0-SSc-PF_versus_NL; Table_3.DOCX-0-IPF_versus_NL
Caption: identified hub proteins in this network were upregulated genes, except FGG which was downregulated (**Supplementary Table 3**)  Click here for additional data file
Genes (19): CCL19, CCL2, CDH2, COL10A1, COL15A1, COL17A1, COL1A1, COL1A2, COL3A1, COL5A2, COL7A1, COL9A2, CXCL10, CXCL12, FGG, IL6, SERPIND1, SPP1, VCAM1

Column: Table_2.DOCX-0-HUGO_Symbol
Caption: Differential expression analysis revealed 31**2**  Click here for additional data file
Genes (303): ABCA13, ABCA3, ABCC8, ACADL, ACTG2, ADRA1B, AGER, ALDH1A3, ALDH3A1, AMPD1, APLNR, APOE, APOLD1, ATF3, BCHE, BTG2, BTNL9, C2CD4B, C6, CA4, CACNA2D2, CAPN13, CAPN5, CAPS, CAPSL, CBLN4, CBS, CCDC17, CCDC60, CCDC74A, CCL13, CCL18, CCL19, CCL2, CCL22, CCL3, CCL3L1, CCL3L3, CCL4L1, CCL5, CCL8, CCNA1, CCR7, CD1A, CD24, CD79A, CDCA7, CDH13, CDH2, CDH3, CEBPA, CFAP251, CFB, CH25H, CHI3L2, CHST6, CHST9, CLDN1, CLDN18, CLDN2, CLEC1B, CLIC3, CLIC6, CLXN, CNN1, COL10A1, COL15A1, COL17A1, COL1A1, COL1A2, COL3A1, COL5A2, COL7A1, COL9A2, COMP, CPB2, CPXM1, CPXM2, CRABP2, CRIP1, CRTAC1, CSF2, CSF3R, CSPG5, CST2, CST5, CTSK, CTXN1, CXCL10, CXCL12, CXCL13, CXCL14, CXCL8, CYP2F1, DAPK2, DCXR, DEFA1, DEFA3, DEFA4, DES, DIO2, DNAAF1, DNAH12, DNAH2, DNAH7, DNAI7, DNAJA4, DRC3, DUOX1, DUSP5, DYNLRB2, EBP, ECM2, ECRG4, EFNB3, EGFL6, ESM1, FADS1, FASN, FBLN2, FBXO15, FCGBP, FCN3, FGG, FHL2, FILIP1L, FLNC, FMO5, FNDC1, FOLR3, FOSB, FOXC1, FZD5, GATA2, GDF15, GEM, GGTLC2, GJB2, GKN2, GOLT1A, GPR4, GPRIN2, GPX3, GSTA1, GSTA2, HDC, HMGCS1, HPCAL1, HSD17B6, HSPB3, HYAL1, ID1, IFI44L, IGFBP2, IGFL2, IGLL1, IL13RA2, IL18RAP, IL1R2, IL1RN, IL33R, IL6, ITLN2, ITM2C, KCNA5, KCNS1, KCTD14, KRT15, KRT17, KRT5, KRT6A, LAMP3, LCN2, LGALS7, LMO7, LRP2, LRRC17, LRRC46, LSS, MAOA, MDK, MFSD2A, MGST1, MMP11, MMP25, MMP7, MNS1, MSMB, MTARC1, MUC16, MXRA5, MYH11, MYOM1, NECAB1, NELL2, NFE2, NLRP3, NME5, NSG1, ODAD4, ORM1, P3H2, PAMR1, PDE7B, PDLIM3, PEBP4, PGC, PGM5, PHLDA1, PIEZO2, PIM2, PLA2G1B, PLA2G3, PLA2G4F, PLA2G7, PLCH2, PLLP, PLPPR4, PNCK, PNMT, POU2AF1, PRKCE, PROK2, PROM1, PROM2, PRUNE2, PTGDS, RAB7B, RGS1, RGS22, RGS5, RNASE2, RNF150, RPS6KA2, S100A8, S100A9, SCD, SCEL, SCG5, SCGB3A1, SCRG1, SDR16C5, SERPINB5, SERPIND1, SERPINF2, SFRP2, SFTA2, SFTPA1, SFTPA2, SHE, SIX4, SLC1A1, SLC27A2, SLC4A11, SLCO4A1, SLCO4C1, SLN, SMAD6, SNCAIP, SPA17, SPAG6, SPATA18, SPOCK2, SPP1, ST6GALNAC1, STOML3, SULF1, SYTL2, TACC2, TEKT1, TENT5C, TF, TGFB3, THBS2, THY1, TIMP4, TM4SF19, TMEM100, TMEM97, TNFAIP3, TNFRSF21, TNNC1, TP53INP1, TP63, TPPP3, TRIB3, TRIP13, TSHZ2, TSPAN1, TUBA4B, TUBB2B, TUBB3, TYMS, UBD, UGCG, UGT1A6, VCAM1, VGLL3, VIPR1, VTCN1, ZBED2, ZMYND10, ZNF385B

Column: fimmu-11-00383.nxml--SSc-PF_vs_NL
Caption: in SSc-PF and IPF, specifically upregulation of IGFBP2 and IGF-like family member 2 (IGFL2) (**Table 1**)  Genes deregulated in the IGF pathwaySymbolIGFBP2IGFBP4IGFL2IGFBP7IGFBP5IGFL1IGF2BP3IGF1
Genes (7): IGF1, IGFBP2, IGFBP4, IGFBP5, IGFBP7, IGFL1, IGFL2

Column: fimmu-11-00383.nxml--Unnamed_4
Caption: in SSc-PF and IPF, specifically upregulation of IGFBP2 and IGF-like family member 2 (IGFL2) (**Table 1**)  Genes deregulated in the IGF pathwaySymbolIGFBP2IGFBP4IGFL2IGFBP7IGFBP5IGFL1IGF2BP3IGF1
Genes (8): IGF1, IGF2BP3, IGFBP2, IGFBP4, IGFBP5, IGFBP7, IGFL1, IGFL2

Column: Table_1.DOCX-0-HUGO_Symbol
Caption: DE genes in the IPF vs. NL comparison (q < 0.1, log2FC > |1|, **Supplementary Tables 1**)  Click here for additional data file
Genes (282): ABCA3, ACADL, ACKR1, ACTG2, ACVRL1, ADRA1B, ADRB2, AGER, AGRP, ALDH1A3, ALDH3A1, APLNR, APOLD1, ARG1, ARID5B, ATF3, BAAT, BHLHE22, BTNL9, CA4, CACNA2D2, CAMP, CAPN13, CAPN5, CBLN4, CBS, CCL19, CCL2, CCL22, CCL3L3, CCL8, CD1A, CD24, CDCA7, CDH13, CDH2, CDH3, CEBPA, CFB, CH25H, CHI3L2, CHST6, CHST9, CLDN1, CLDN18, CLDN2, CLEC1B, CLIC3, CLIC6, CNKSR3, CNN1, COL10A1, COL15A1, COL17A1, COL1A1, COL1A2, COL3A1, COL5A2, COL7A1, COL9A2, COMP, CPB2, CPXM1, CPXM2, CRABP2, CRTAC1, CSF3R, CSPG5, CST1, CST2, CTSK, CTXN1, CX3CR1, CXCL10, CXCL12, CXCL14, CXCL8, DAPK2, DEFA1, DEFA3, DEFA4, DEFB124, DES, DIO2, DNAAF1, DUOX1, DUSP5, EBP, ECM2, EDNRB, EFNB2, EFNB3, EGFL6, ESM1, FADS1, FASN, FBLN2, FBXO32, FCGBP, FCN3, FGFR4, FGG, FHL2, FHOD3, FILIP1L, FLNC, FMO5, FNDC1, FOLR3, FOXC1, GATA2, GCNT3, GDF10, GDF15, GEM, GGT1, GGTLC2, GJB2, GKN2, GNLY, GP9, GPM6B, GPRIN2, GPX3, GSTA1, HAPLN3, HDC, HEY1, HMGB3, HMGCS1, HOXA5, HPCAL1, HSD11B1, HSD17B6, HYAL1, IFI44L, IGFBP2, IGFL2, IGLL1, IL13RA2, IL1RN, IL33R, IL6, INHBB, IRF1, ITLN2, KCNMB4, KCNS1, KCTD14, KRT15, KRT17, KRT5, KRT6A, LAMP3, LCN2, LGALS7, LIF, LMO7, LRRC17, LSS, MAOA, MDK, MEOX1, MFSD2A, MME, MMP10, MMP11, MMP19, MMP25, MMP28, MMP7, MPO, MTARC1, MUC20, MXRA5, MYH11, MYOM1, NDRG4, NECAB1, NFE2, NKG7, NSG1, PCP4, PDE7B, PDLIM3, PEBP4, PER2, PGC, PHLDA1, PIM2, PLA2G1B, PLA2G3, PLA2G4F, PLA2G7, PLCH2, PLLP, PLPPR4, PNMT, POU2AF1, PROK2, PROM1, PROM2, PRX, PTGDS, PTGS2, PTPRB, RAB7B, RCAN1, RGS1, RGS5, RIMKLA, RNASE2, RNASE3, S100A8, S100A9, SCD, SCEL, SCG5, SCGB3A1, SCRG1, SDS, SERPINB5, SERPIND1, SFRP2, SFTA2, SFTPA1, SFTPA2, SIX4, SLC16A10, SLC19A3, SLC1A1, SLC27A2, SLC4A11, SLC6A4, SLCO4A1, SLCO4C1, SLN, SMAD6, SMOC2, SNCAIP, SPATA18, SPINK1, SPOCK2, SPP1, SPSB2, ST6GALNAC1, STXBP6, SULF1, SVEP1, SYTL2, TEK, TENT5C, TGFB3, THBS2, THBS4, THY1, TLR8, TM4SF19, TMEM100, TMEM97, TNFAIP3, TNFRSF21, TNNC1, TP63, TRIB3, TSHZ2, TSPAN1, TUBB2B, TUBB3, UBD, UGCG, UGT1A6, VCAM1, VEPH1, VGLL3, VIPR1, VNN2, VTCN1, WNT3A, ZBED2, ZNF385B, ZNF385D

Column: Table_5.docx-0-HUGO_Symbol
Caption: hub proteins in this network were upregulated DE genes, except CSF2 which was downregulated (**Supplementary Table 5**)  Click here for additional data file
Genes (9): APOE, CCL13, CCL3, CCL4L1, CCL5, CCR7, CSF2, CXCL13, NLRP3
